Paper: PMC3433480
Gene lists read by software from the paper's tables and supplementary files (Rummagene). Names were converted to human gene symbols, whatever the organism studied; row order is not kept.

Column: pone.0043918.s002.xls-Sheet1-Potential_Targets_Short_Name; pone.0043918.s003.xls-Sheet1-Potential_Targets_Short_name
Caption: high-ranking proteins for each compound were considered as “Candidate Targets”. A total of 385 (**Table S2**)  The Candidate Compounds and their Candidate Targets and Potential Targets. (XLS)  Click here for additional data file
Genes (22): ACE, ACE2, CA2, CYP2C9, ESR1, F10, F2, F7, HSP90AB1, MIF, MMP9, NOS3, NR3C2, PDE4D, PPARA, PPARD, PPARG, RXRA, RXRB, SELE, SOD2, VDR

Column: pone.0043918.pdf-2-Gene_Name
Genes (41): ACE, ACE2, AKR1B1, ANG, AR, CA2, CASP3, CMA1, CTSK, CTSS, CYP2C9, ESR1, ESR2, F10, F2, F7, HMGCR, HSP90AA1, HSP90AB1, KDR, MIF, MMP9, NOS2, NOS3, NR1H2, NR1H3, NR3C1, NR3C2, PDE4D, PLA2G2A, PPARA, PPARD, PPARG, RBP4, REN, RXRA, RXRB, SELE, SOD2, TGFBR1, VDR
